Paper: PMC6132770
Gene lists read by software from the paper's tables and supplementary files (Rummagene). Names were converted to human gene symbols, whatever the organism studied; row order is not kept.

Column: 12015_2018_Article_9840.nxml--Cellular_Marker
Caption: 600 μl (for VSELs and HSCs), **2**  Panel of monoclonal antibodies used for flow cytometry staining’sAnti-human lineage cocktail (lin2)CD19CD20CD14CD56CD235aCD45CD133CD16CD34CD144CD309
Genes (9): PROM1, CDH5, PTPRC, GYPA, CD19, KDR, NCAM1, CD34, CD14
